Paper: PMC8007765
Source: Rummagene, which extracts columns of genes from supplementary tables. Genes are given as human symbols even where the study used another organism, and not in the table's order.

Column: fcvm-08-653244.nxml--Gene
Caption: environmental factors, including maternal infections, systemic diseases, and administration of drugs, accounting for about **2**  CNVs associated with CHDPRKAB2, FM05, CHD1L, BCL9, ACP6, GJA5, CD160, PDZK1, NBPF11, JM05, GJA8RAFJ, TMEM40FOXL2, NPHP3, FAM62C, CEP70, FAIM, PIK3CB, FOXL2, BPESC1PPM1KEDIL3, VCAN, SSBP2, TMEM167AISL1CNOT6, GFPT2, FLT4, ZNF879, ZNF 345C, ADAMTS2, NSD1FKBP6GATA4,NEIL2, FDFT1, CSTB, SOX7NOTCH1, EHMT1NOTCH1HRASTNFSF11TUBGCP5, CYFIP1, NIPA2, NIPA1MYH11GATA6MIER2, CNN2, FSTL3, PTBP1, WDR18, GNA11, S1PR4PRODHMID1
Genes (49): NFATC1, RFX3, CITED2, FOXP1, PDGFRA, JARID2, GJA1, NR1D2, CRELD1, FOXH1, TBX2, VEGFA, GATA5, HAND1, MYH11, GDF1, TBX20, MYH6, NOTCH1, GATA6, TBX5, MEF2C, MYH7, FOXO1, SMAD6, PCDHA9, ETS1, DCHS1, BMPR2, TBX1, BMPR1A, RBPJ, ACVR2B, ELN, GATA4, NR2F2, JAG1, EDN1, HES1, ACTC1, HEY2, ADAM17, NOTCH2, MED13L, TAB2, HAND2, APC, MSX1, DVL1

Column: fcvm-08-653244.nxml--Candidate_genes_for_CHD
Genes (10): MYH11, GATA6, TNFSF11, FKBP6, PPM1K, HRAS, ISL1, PRODH, NOTCH1, MID1
